Source: Rummagene, which extracts columns of genes from supplementary tables. Genes are given as human symbols even where the study used another organism, and not in the table's order.

Genes (15): ADCY3 AGRP ASIP BDNF KSR2 LEP LEPR MAGEL2 MC3R MC4R NTRK2 PCSK1 POMC SH2B1 SIM1
Column: v1.xml-Table_1-Gene

Genes (13): ADCY3 AGRP BDNF FTO GNPDA2 MC3R MC4R NEGR1 OLFM4 PCSK1 TFAP2B TMEM18 TNF
Column: v1.xml-Table_2-Gene

Paper: PMC13707189
